Paper: PMC12358622
Gene lists read by software from the paper's tables and supplementary files (Rummagene). Names were converted to human gene symbols, whatever the organism studied; row order is not kept.

Column: 41598_2025_Article_15312.nxml-Table_2-Circular_part
Genes (5): C5, C6, C2, C4A, C3
